Paper: PMC3559658
Gene lists read by software from the paper's tables and supplementary files (Rummagene). Names were converted to human gene symbols, whatever the organism studied; row order is not kept.

Column: pone.0053014.s011.xlsx-Table_S2-Table_S2_The_578_in-cis_genes
Caption: commonly aberrant genes, resulting in 578 in-cis genes (see Figure 2 and 3, and **Table S2**)  The 578 in -cis genes. (XLSX)  Click here for additional data file
Genes (506): CHRAC1 GEMIN4 STAU2 EIF3D PSMD12 NUDT21 PFDN4 TAF1C MRPL38 TAB1 ST3GAL1 ACBD3 PARN ARFGEF1 CNOT1 PHF20 KAT6A SS18L1 EIF3L ARL8A PTK2 OSER1 LPGAT1 MTG2 TBP RTF2 DCAF8 ZFTRAF1 PCSK7 WASHC5 PPOX ERBB2 PLPBP ZNF696 HNRNPU USP32 FNTA MIEF1 ERLIN2 CTNNBL1 ERI2 AAR2 COX20 GNPAT YWHAB TMEM68 CMC2 ATP5PD PLPP5 AXIN1 RECQL4 TUBD1 DEDD ATMIN ATP6V1C1 CCND1 MEAK7 VDAC3 ESRP1 WDR26 MON1B RB1CC1 NUP50 AZIN1 HMBS ECI1 RNF115 RIC8A ORMDL3 TCEA1 APRT KLHDC4 PITPNB CNOT7 ACTL6A ATF4 PSMD4 MRPS14 TAF2 ADCK5 HAGH AHCTF1 MIEN1 MRGBP RPL8 GTF2E2 MRPL55 PSMD7 KATNB1 HGH1 TRIM11 MTNAP1 TRADD INTS2 BOP1 EEF1D ZNF276 CYC1 ELP3 PIGQ CCDC78 FAHD1 PRPF6 GOLPH3L CTTN MLYCD ZNRF1 MRPL11 NME3 POLG2 PIGC TM9SF4 COG4 DPM1 BBS1 ERICH1 COG7 PRPSAP1 BRMS1 INTS9 CFDP1 RAB22A XYLT2 ZNF250 FLII TXNL4B TIGD5 SQLE TPCN2 NIP7 JTB DHX38 POLR2F RSAD1 MTHFSD ZNF395 NUDCD1 MED13 DCAF7 ATP6V1H TM2D2 RRS1 STX16 ACO2 VCF1 ARF1 HM13 DAP3 ZBTB41 ZNF672 ST14 PIGM ZNF16 PHB1 ALG5 VAPB SKA2 MKS1 RAB2A RHOT2 CLTC ARCN1 FHIP2B PHF20L1 HSF1 MRPL24 MRPL9 LRRC59 SPOP PDPK1 SNAP47 RNF170 WDR90 RPL30 ORAI3 WRN MAP1LC3B PDCD10 MOCS3 SPSB3 PCM1 SLC20A2 RPS6KB1 SUCO TOP1MT ZC3H18 LAMTOR2 CDK12 TARS2 OXR1 ZSCAN32 GFER ZNF34 NDUFB9 NAXE ADGRG1 NSMCE2 RPS19BP1 MCRIP2 RBM12B SLC7A5 NT5C PSME3IP1 RAD9A ZNF174 MAP3K7 KPNA2 TPD52 PRELID3B GGA1 CSTF1 KIFC2 PTDSS1 EED UBE2L3 TRIOBP UHMK1 FBXO31 KAT8 CSNK2A2 KHDC4 MTMR4 EPN3 POFUT3 IGHMBP2 TTC13 STARD3 ESS2 ATP9A POLR2K VPS28 PPFIA1 RHBDF1 EARS2 ZNF688 CHMP1A IFT38 H3-3A NUP133 ARMC7 LLGL2 ZNF500 SCNM1 MRPS34 RPA1 HCFC1R1 E2F4 SUMO2 ISG20L2 SLC35B1 NME2 TRAM1 PUF60 FAM91A1 TRAPPC9 CD2BP2 SPG7 GAN E4F1 ZNF707 KLHL12 PYCR2 RUSF1 STAU1 BAG4 ANTKMT TMEM184B NOB1 ZDHHC7 ANKRD54 GRB7 PTRH2 MRPS31 C8orf33 RNF139 THAP1 NOL12 LTO1 ACBD6 RBM4B RPRD2 DCAF13 VPS9D1 CLK2 RAD21 OSBPL2 UFD1 TGDS SLC52A2 EXOC7 TACO1 CIAPIN1 RCOR3 CSE1L ENY2 USB1 BRD7 COMMD5 JPT1 SMIM19 POGK CEP20 ZCCHC14 POLDIP3 COQ7 WWP1 TATDN1 EMC8 MTBP PRCC CPSF1 VPS13B SACK1H TMEM70 TERF1 PRPF3 TOMM22 PRPF8 VAC14 MPG SMC4 UBE2W NIT1 NDUFB10 ZNF205 PYCR3 CSNK1E VPS4A FBXO25 ABCB10 COQ9 PELI3 BIN3 PSMA7 MRPS28 NECTIN1 USP10 DHODH DDX28 SDCCAG8 ARID4B RAB11FIP1 GRINA PHKG2 PNMT EXOSC4 BPNT2 ATF6 PPP1R16A ZNF263 CRELD2 GGA3 MRM3 ACOX1 RPL38 SHARPIN RIDA ARV1 PARP1 ARMC1 EMC2 ZC3H11A SETDB1 MPC1 UBALD1 NME1 IARS2 CBFB MRPS7 TMEM9 KIF3B PMF1 PPP2CB WDR24 TADA1 STUB1 ANGEL2 MRPL21 TAF4 TLK2 TBCE SLC7A6OS TOMM20 ERCC4 NUBP2 BPTF ZNF7 DDX19B ADCY9 COG2 DUSP23 TCF25 ASH2L PPP2R5A MDM4 NUP85 RTCB MAK16 GLI4 RPL13 MVD NTHL1 ZNF706 THEM6 DUSP12 MRPL58 JPT2 LSM1 SH3BP5L KLHL36 N4BP1 POMP SAP30BP CFAP20 FADD POLR3K CSPP1 DCPS GALNS TSEN54 VPS35 RCE1 MTX1 POLR2C MRPS23 EXOC8 CIAO2B UQCRB COX4I1 BUD13 MTERF3 ECT2 INTS10 DNAJA2 DDHD2 MRPL13 LRATD2 ANKRD13D DARS2 MRPL28 UTP23 WDR59 COPS5 OGFOD1 C1orf35 NDUFAF6 MAL2 DIS3 GSDMB TNKS ATAD2 BRF2 C8orf76 NUP98 MED30 GON4L RPUSD1 ADIPOR1 CPNE3 TIPRL TPT1 CCS TYW2 VPS72 DPH1 TESMIN FBXL6 METTL13 INTS8 PAGR1 HAX1 ZNF747 CIAO3 FGFR1 TRIM37 MAP3K4 GLYR1 MRPL27 SUPT4H1 PGAP3 PTPN1 EBAG9 NPEPL1 PUS3 GORAB POP1 GTPBP1 RAE1 YY1AP1 METRN ELOC UTP4 STT3A PPM1D NSD3 CHTOP PIEZO1 NAT9 BET1L UBFD1 ZNF687 CEP95 GLG1 ANKRD11 UBE4A SRPRA

Column: pone.0053014.s012.xlsx-Full-Table_S3_Description_of_the_56_iPAC_genes
Caption: false discovery rate (FDR) of less than 1% (see Figure 2, Table 1 and **Table S3**)  Description of the 56 iPAC genes. (XLSX)  Click here for additional data file
Genes (55): VPS72 DARS2 ACTL6A PRPF3 SETDB1 DCAF13 TMEM70 PRCC CHTOP MED30 POGK ATAD2 MTERF3 FAM91A1 HNRNPU MRPS23 TOMM20 CHRAC1 BOP1 ECT2 ARID4B PARP1 PUF60 RECQL4 TESMIN C8orf76 GALNS RTCB POP1 KPNA2 RPL30 TPD52 PPM1D TATDN1 NUP85 PDCD10 RAD21 PIGM C1orf35 NUDCD1 BPNT2 PRELID3B DPM1 PSMD4 SMC4 ISG20L2 MRPL9 CSNK1E PYCR3 CMC2 SKA2 AZIN1 MRGBP MTBP STX16
